Paper: PMC10545534
Source: Rummagene, which extracts columns of genes from supplementary tables. Genes are given as human symbols even where the study used another organism, and not in the table's order.

Column: bsr-43-bsr20222007.nxml--Genes
Caption: as an internal reference. The sequences of the different primers used are provided in **Table 1**  Sequence of primers used in the studyU6GAPDHCD206CD163CCL17CCL18AKR1B10TNF-αIL-6TGF-β
Genes (7): MRC1, IL6, AKR1B10, CCL18, CD163, GAPDH, CCL17
